Paper: PMC7212478 (part 2 of 2)
Source: Rummagene, which extracts columns of genes from supplementary tables. Genes are given as human symbols even where the study used another organism, and not in the table's order.

Column: mmc4.xlsx-Sheet1-Unnamed_42
Caption: Supplementary Table S4
Genes (2281): TLE2, MMADHC, QPCT, CNOT12, COL5A2, ABHD4, VIL1, APCS, OXA1L, GLUD1, ASH2L, DAGLA, ARMC7, TOM1L2, FARP1, COTL1, GPC2, ELFN2, KCNK6, CNN1, FOXN3, RITA1, TMCO1, ICAM4, ELOVL4, HAAO, MRC2, FBXW7, NACAD, UFD1, ZNF423, PML, ZNF747, FZR1, PKNOX2, SDCBP, GALNT15, PALD1, SLC30A4, ZNF664, NBPF15, MIMS1, CBFA2T3, SLC29A2, MAGED4B, HOXA11, NPM2, KCNA7, IFFO2, KAZN, TSPYL1, APOA1, CT45A3, ASB8, KIF23, ZSCAN5B, NF2, MKX, SLC7A9, IFT22, FLNB, LYAR, CD200, DLX2, DBN1, PLEC, NUDT6, BAG3, HPS4, TEX19, PPP1R14A, TSC2, PCCA, SLC25A20, PCDHGB6, CPVL, WDR90, CREB3L1, RUSC2, ZXDA, MAOA, G6PC1, GFM1, CASTOR1, CCR7, PRR16, FBRSL1, DUSP9, PPP2R5A, MLLT6, GC, OR51E1, YEATS4, CRISPLD1, BST2, ARV1, LIN7A, PCSK1N, BSPRY, GPD1, MAPKAPK2, FAM107B, AGTR1, PRKAG2, CACNG4, JADE1, ZNF692, TMEM178A, PDLIM7, PRX, PRG4, ACBD7, CNIH3, PLAT, EMB, AGRP, UHRF1, DOCK2, GLYCTK, RASSF5, SUN2, BEND6, TMEM138, APOB, SUFU, ENC1, GNPNAT1, PKP2, PRSS35, S1PR1, SPRY4, PRODH2, POPDC1, SGTB, SIAH2, LOX, TBC1D8, PRR15, SOWAHA, EEF2KMT, CYB5B, CNRIP1, SLC2A10, LYPD1, FOXJ1, A1CF, SYTL2, KDELR3, CERKL, KIAA0513, RASA3, FERMT1, PTGIS, FKBP8, UMPS, SHC3, GNA15, PCDHB8, SYDE1, GGT1, SLFN5, RNF146, MSL3, CDC42EP3, COL4A1, ITIH3, ADARB1, NID2, AACS, ITPKB, TSEN54, AMPH, STBD1, STAT1, SIN3B, RANBP6, PLPPR3, STK26, EEF1AKMT2, REEP6, MYH3, ADORA1, SLC12A7, LRRC2, FHIP2A, CTHRC1, CKAP2, IFIH1, MSC, SCARA5, FLNA, SH3YL1, TCTN3, TM4SF5, GAS2L1, GALNT10, SLC39A13, TTL, PDZK1, WWP1, PLK2, ARRB2, EML6, BICD2, MME, SLC50A1, HOPX, GPX8, ALPL, CD55, SERPINA6, GYPC, INPP4A, HNF4A, PTPN4, HSD3B7, SERPINB2, HGSNAT, MYL7, ZDHHC16, KCNJ11, FAM171A1, PLCL2, EID2, WDR3, CRB2, PACS2, TNFRSF10D, ANKRD52, PEA15, PCDHB13, CPZ, KCNG1, GRB7, ZNF672, IARS2, AIF1L, ARHGEF10L, DCBLD2, SLC14A1, NOG, SLC45A2, CNTROB, GYG2, RFC5, STAR, FOXF1, FAM220A, CD274, PLAC8, HDAC6, FAM47E, TSSK2, PPP1R3F, SHROOM1, HOXB2, NCKAP5, SLC44A3, GDF7, NFS1, MEX3D, HOXC8, DDB2, ANKS1B, AMIGO2, PPME1, INPP4B, CYP4V2, ZNF853, TGFBR1, ANXA3, COL12A1, RAB11FIP5, NXN, HOXB5, HAUS2, IGFBP7, LZTS1, LRRC7, RPGRIP1L, KATNAL1, TMEM71, HOXB7, NEMP2, ITGA10, PDPN, PPFIBP2, XXYLT1, RGPD5, CDCP1, INSIG1, POC1A, SEC23A, SLC4A11, ALDH9A1, ARHGAP45, NLGN1, DSTN, PPM1H, TP73, SLC46A3, LRRC8D, BASP1, DCLK2, CEP95, MOXD1, CDH11, CADM1, SEMA4G, GRIK4, HBEGF, CCND1, HOXB4, OLR1, TMPRSS2, CKMT1B, MTSS1, MKRN2, ARMCX1, QSOX1, JPH2, IMPA2, FAM204A, CRLF1, RET, MOGAT3, CITED2, AGBL5, TBC1D3, SLC39A5, ADGRF5, CYP4F2, PHEX, CYTH3, UBE2G2, PACSIN1, CBX7, SEMA3C, KDELR2, TMEM120B, SYBU, GPSM1, NT5C2, PCDHGA7, KALRN, ATP6V0A4, CENPO, WDR11, PCDHGB4, SUSD4, SFXN3, B3GALT4, DENND2D, MALL, RTKN2, PDE7B, KCNH3, RBMS3, GPR39, FAM117B, F2RL2, MAPKAPK5, PIGZ, HOXA3, KCNMB4, WNK2, MAPK8IP2, ANGPTL6, EMP3, APOH, ACOT1, SLC38A4, HEG1, PKP1, PRC1, CRY1, FAT4, HMX2, LARP6, SLC25A28, ZFP90, NEDD1, SYT7, AUH, TRAP1, OGFRL1, CRB3, HHIP, GAL3ST4, GNB5, SPDL1, TTC39A, LETM2, GRINA, CACNG6, HOOK1, ABCB1, RNF34, KRT17, CHSY1, EXOC3L4, YWHAQ, PODNL1, ANXA9, PCDHB3, CRCT1, DENND5A, B3GALNT2, CDCA3, ADGRA2, A4GALT, MORN4, TFF2, CTIF, OLFML2A, PDLIM1, KIF3C, AEBP1, USH1G, GAL3ST3, ICAM5, MGAT5B, LDB1, KCNN4, MAML2, MED21, DEFB1, PROZ, B3GNT2, TIMM10B, EID1, CRISPLD2, DMRT2, GALNT3, ENGASE, CBX1, CUZD1, HOXC5, MICAL1, STXBP5L, MMP2, TANC2, AMBP, SERPINF2, TNFRSF19, ONECUT1, CPN1, MYBL1, A2M, INTS3, TOM1L1, BMP8B, NR0B2, PLEKHA2, OVGP1, DHRS3, ACP5, ANTXR1, AMDHD1, GLB1L2, SVEP1, SCLY, SEMA3A, DIAPH3, ATP10A, TIAM2, FREM2, CSNK1E, IFT27, SRSF9, NKAIN4, ACVR1C, P2RY6, ALPK3, KIF12, WDR1, GASK1B, STRIP2, ZFYVE28, ALDH1A2, FAM135B, SLC43A1, ITGB3, ANKS4B, GPN1, TRPM6, SASH1, HMGCL, SCARB2, CCL15, MDK, AKR1C4, MPZL2, GK, ALPK2, LARGE2, MAGEC2, CT45A5, VAMP7, STEAP3, RFLNB, CLDN12, ACTBL2, S1PR3, NEXN, TMEM237, DAP, HOXB6, VTN, FXYD5, FBLN2, ERBB3, PLXNA3, ZDHHC2, ANXA6, DDO, SLC7A1, SLC39A1, HOXD11, AVEN, CDH1, NAT8, F7, PGM2L1, GRB14, ATG16L2, NHERF1, PCDHGA2, FMO1, RASGRP1, TXNDC15, MST1, LMOD1, L3HYPDH, ARL4C, LPAR1, SH3RF3, LRATD2, FANK1, LIMS2, PID1, ARRDC2, ARHGAP25, SPOCK1, KRT222, GPR160, LRRC25, NCS1, PBK, IL7R, PCDHB16, ATP10D, CNTNAP3, NEURL1B, KLF15, PTPN3, MACROD2, ETFDH, COL6A3, MIOS, B4GALNT3, WNT5B, SOAT1, SGSM1, HIVEP3, DPF3, PDE1C, CGB8, CGB7, SEMA3E, VWCE, CD68, TRIM36, CDC50B, CEACAM1, PARVA, HOXB9, NDC80, H2BC12, HDAC2, SERTAD4, LRRC17, TBC1D32, FTSJ3, CRPPA, FAM20A, FBXL7, LHX1, TTC39C, CLCNKA, CA3, KCTD8, MTCL1, HMCN1, UCN2, USP18, CEPT1, CBR3, FZD7, ACOX2, APOM, NECTIN1, CARD11, PLCE1, MFGE8, MOV10L1, SLC2A3, SERPINA4, RAPGEF2, DKK3, SLC46A1, PAPPA, RNF150, TRIM10, COL1A1, SH2D4A, THPO, ITIH5, TFB2M, LLGL2, ARSJ, PCDHGA4, EPS8L3, CCKAR, MAGEC1, SEPHS2, MICAL2, GDA, DIP2C, RAPGEF5, MUSTN1, NAV3, NT5E, ZSWIM4, FZD2, FRAT1, AHRR, SFR1, TMEM140, DDX59, ZNF613, ALDH4A1, PPP1R13L, ATP2B2, SPINK1, ERICH5, ADAMTS20, ASB9, ODAD2, STYXL1, SNTB1, MYO7A, CLGN, LRP12, PCDHGB1, ATG5, DDX43, ARSL, ACKR3, SEC23IP, LENG9, TENT5A, FKBP14, MYO1F, DDN, HACD1, KCTD1, SLC18A3, BMP4, FOSL2, ZNF697, FMN2, TPCN1, SOX7, NIP7, DBNDD1, DNAH14, RAB3GAP1, ARRB1, CPXM2, TMEM130, CD248, GABRA3, STARD3NL, RUNX2, EYA2, NEURL1, ITGAL, ATOSB, MLPH, ADGRB2, EPCAM, FRK, ANKRD1, CLRN3, COL2A1, STK32B, PLA1A, FOXD2, GLIS2, LYPD6B, ST3GAL2, AQP7, MDGA1, SCHIP1, PCDHGC3, WSB1, CAVIN2, ARB2A, PIANP, ALG8, MPZ, RBCK1, MIA2, IFT52, STAMBPL1, PGM2, COPG1, FGFBP1, BLNK, QRICH2, RARS2, TPGS2, COL4A2, TNFRSF14, LIMCH1, CAMK1D, HSPD1, DLG5, LTBP2, TXNDC9, PTH2R, TESC, ACTN1, VAV2, HAS3, PRRX2, FDXR, ADAMTS1, CDKN2A, MTRF1, RSPO4, ADAM19, MXRA5, ACOX1, C8A, LMAN2L, SALL4, ZDHHC14, LIPG, COL8A2, TGFB2, WLS, CSPG5, ANG, IGFBP1, OAF, MBNL3, NKD2, GJA1, LPCAT2, TPM4, ITPKA, CCDC137, EVI5L, PHYHIPL, FGF13, ZEB2, RGS14, SHROOM3, SLC5A5, TFAP2A, GPT, ZNF444, ARL3, GORASP2, GGCX, GFRA1, PTGDR2, KIFBP, ACSL6, TSPAN14, ZNF839, KIF26A, KLC3, RBM47, CHST15, PIAS3, CHST12, UPK1B, XKR7, TSPAN5, S1PR2, CRYZL1, RAP1GAP, TPM1, MTUS2, CNGA3, BIN1, HDLBP, KLC2, KCND1, STYK1, UBTD1, PIK3CD, SCD5, MBTPS2, NDUFAF6, CCDC92, ADCY5, FEZ2, CDH16, SLC25A45, PAX6, RAB3IL1, RIMBP3C, NHERF2, TMEM220, STX4, ITGA3, SPACA6, PLPP3, ASAH2, BCL2L2, ZNF25, AOC3, SLC6A9, NPR3, SMARCA1, B4GALNT2, DGAT2, UBE2J1, PAH, CDK3, NCOA7, ABHD17B, BCKDHB, BMP6, RGS5, SCARB1, CYP2S1, HDAC4, NCKAP5L, C1RL, CCDC71L, BNC2, RFTN1, PPP2R3B, EXOSC1, IHO1, FOXL1, RGS12, STK17B, CAPN15, SNAPC1, EPHA10, MAGED1, ETNK2, LIMS3, TOX3, WNT2B, MRPL10, TBX1, RAB28, ACVR1B, NMRAL1, PLEKHG4B, TRMT13, ENOSF1, DCAF8, PNPO, ADCY7, COL6A2, PMAIP1, CCN2, GLS, FASN, CYP24A1, TMEM92, NFASC, HAS1, COL9A3, INTU, CNN2, HPDL, PLXNB1, SHPK, RAB11FIP4, ADCY3, TMEM135, ABCA13, HABP2, PTPN9, SBSPON, PRLHR, POLM, PHETA1, MAP7D1, FMN1, SLC18B1, ISLR2, ADAM33, SLC35E3, TM2D2, PRRG1, F2RL1, TCEAL8, HTR1D, CPB2, APOC2, REXO4, PYM1, CCDC141, PRR19, SLC1A7, GTF2F2, SULF1, TNC, GPR137C, RDH12, EXPH5, TSPYL4, MMS19, PDE4B, KLHDC8A, MICU3, TNNT1, OLFML3, ADGRG5, ADAMTS16, BCAR3, SLCO4A1, NEDD9, NRG2, ARSI, PCOLCE2, TRIM16, ULK2, UGCG, PGGHG, CHMP7, MVB12B, HNF1A, DSCAML1, ANLN, MAPT, MYH14, SLC4A1AP, GLO1, SEC16B, NTM, LEAP2, BNIP2, SYNPO, MUC13, FZD5, FGD5, RGPD3, ANXA8L1, PCDHGA11, HDHD3, NLRP5, PCDHGB5, PLCB2, GALNT14, SOX4, CSPG4, SLC23A1, PXDN, DNAH5, PODXL, GBF1, LGSN, DCUN1D3, SORBS3, MEIS3, THBS2, IGFBP2, ESRP2, COLEC12, ABCC2, CPPED1, KBTBD2, GOLGA2, RIN1, POFUT2, SIGMAR1, ZMIZ1, RADIL, PKIA, MSI1, TMEM94, FADS6, TFCP2, MAP6, RIC8B, CYGB, HTRA3, TMEM59L, UCHL5, SH3BGRL, TMTC1, PI4K2A, TRAM2, DHRS2, APOLD1, MGARP, AFMID, SLAMF7, PGRMC2, IGFN1, KIFC2, HAMP, TMEM169, RAB37, PROX1, CCDC78, FLNC, MARCKSL1, TCF21, AFAP1L2, CWF19L1, SERPINE1, LGR5, FGL1, FHL1, AP1S2, EFEMP2, GRK6, KCNC3, CAMK2G, UGT3A1, PNPLA6, SH3BP4, PCDH7, MAP3K11, AGMAT, AGMO, TLCD1, SGCB, COBL, TSPAN33, DCHS1, CETN2, ALDH3B1, ALPP, NUP107, ZNF488, SERPINF1, MYO18A, GZF1, EMILIN2, EBF3, SNAPC4, TECTA, GTF2H3, NFE2L3, CEP89, HENMT1, BLZF1, COL4A3, TENM3, SAMD10, PXDC1, PANX2, NEGR1, CYP2U1, TM4SF4, ELK3, SLC25A19, CDKN2B, DCTN1, MGST1, PHF2, UGT1A1, CYP2B6, GXYLT2, SLC34A2, RORC, ASPHD2, BCCIP, TSLP, HLX, PDGFC, TWSG1, FBXL5, RAB15, INTS6L, VSIG10, PIK3AP1, IRF2BPL, BTBD10, CTXN1, KCMF1, SRD5A1, HOXB3, RHOBTB3, PIM1, RCC1, DUSP11, DLAT, FAM3C, NOL11, PSMD2, TMEM158, VWA1, SACK1H, SCYL1, SLC17A9, GOLGA7B, CNOT10, L2HGDH, PLCB4, BMP1, CLCN4, MEX3B, ANKRD44, ZDHHC23, CNTFR, BDNF, LTBP3, TMEM69, ORAI3, SMARCD1, ENTR1, LIPH, MRTFA, CLUH, EXOC2, LDLRAD4, NALF1, PKLR, FOXF2, LRAT, FOXO3B, ANO10, HS3ST3A1, BUB1, DTYMK, FAM171A2, DUSP4, SMPD4, ZSCAN9, NPPB, KRCC1, MN1, HLCS, PGAM5, INPP5A, H4C14, BAALC, KIF11, PLCXD2, SPRY3, H2BC18, CCZ1B, STAM2, SLC12A4, CTC1, PFKP, RNF141, PTPN6, FGFR1, GLIPR1, PROSER2, IGF2, TOMM40L, DZIP1, CFAP184, SAMD8, MRM1, SYTL3, ANXA11, ZBTB18, TEAD3, RBM38, LRRN2, MARVELD3, LYL1, GAL3ST1, EZR, YPEL5, HECW1, H1-4, PYROXD2, PLIN4, STS, NTN4, PALLD, LPGAT1, ARMCX6, RAB23, BANK1, C1QTNF3, CMKLR2, CATSPERG, TOR3A, AXL, DNAJC9, STIM2, PALMD, SDC3, GPD1L, EEIG1, HOXA7, SBF1, TCF19, F11, NCAM1, OAT, SMPDL3A, SEMA6A, BARX1, SH3RF2, HSF2BP, SNAI2, RASGRF1, COL3A1, PDIA6, SSX3, TMEM37, PPP2CB, ITGA11, MARVELD1, METTL2A, CLDND1, RGMB, KSR1, EIF4E3, LBH, NUDT7, PRPSAP1, LAMA2, DTX1, PTX3, KLHL13, MYBPC2, APOA5, KIF7, TLR6, DPYSL3, NACC2, ZNF275, ULBP3, ASNS, SLC44A2, PRKD3, TRIM15, PUM3, MYO15B, CEP72, FGFR3, PYGO2, IFT172, CALHM2, RPP30, PUS1, AKAP5, SLC16A11, MMAA, KCTD16, JAML, PNMA3, METRNL, FKBP7, TTC38, GATAD1, MTTP, PCBD1, NAGK, KIFC1, ELOVL6, SHQ1, NSMCE3, GDNF, RTN4RL2, SSH1, WIPF1, SPSB2, DLX4, SSC5D, PEBP1, CPA4, MAT1A, MAPK7, STRA6, GPC3, GOPC, TUBA4B, OXER1, IL1R2, KLHL3, LDOC1, ADORA2B, FAM168B, PGBD1, BCL2L13, CAVIN1, DDX54, MYL9, SUPT3H, CACNB3, S100A10, ARHGAP28, CYTH1, PDK4, PPP4R4, OR2W3, COG2, ALKAL2, TMEM108, CCDC47, SLCO2B1, SRGN, DPY19L2, FAM178B, XK, ZBED11, PPM1B, RUNDC3A, ZNF670, FGFRL1, RNF157, PCSK6, DNAAF10, AP1G2, TLE4, IRF7, STRN4, ACAD10, EEPD1, PLCG1, THBD, ST6GALNAC3, GGA3, NIBAN2, TFR2, MEGF10, FMOD, COLGALT2, AP1AR, FHAD1, SHROOM2, SPTSSB, SEC61A2, CHIC2, AVPR2, CMTM8, PCDHGB2, CYTH4, ALDH2, KRT7, RTL6, KIRREL3, RBM20, HOXD10, GJB1, TMEM53, TGFBRAP1, PIK3R3, MID1IP1, ACO1, MTG2, TNFRSF11B, ATP13A1, PLEKHO1, ENTPD4, NMT2, ADM2, ZNF883, IQSEC2, UCHL1, CYP4F3, FYN, KCTD15, ANTXR2, SLC20A1, AQP3, MORF4L2, EIF2B1, ASGR1, ZC3H7B, TICAM2, ABRACL, COL15A1, ZW10, ILK, CYB561D1, UNG, MYCN, AHNAK2, COPZ2, HPN, RGS10, TYRO3, KISS1, ANXA13, CPM, PLAUR, SLC22A15, FSCN1, FGD4, BMP8A, MED15, PGM3, RNASE4, DYSF, EED, WTIP, SPAG6, TMEM161B, FGFR4, SLC16A5, VSNL1, ZNF511, ANXA10, KCNE3, RSU1, TTC9, NR2F2, ZSCAN26, ELF3, SLC2A4RG, PCTP, NRN1, DRC7, SUSD5, PCGF6, CDK18, M6PR, SIM2, FABP1, APOC3, GPR108, ADAMTS15, GBX2, DNAJA3, EPHB2, UGP2, CDC25C, SOBP, CCDC80, DIO1, PDE5A, SPTB, RECQL5, PRAP1, DCBLD1, MB21D2, PPP3CB, HOXA1, GCHFR, CEP55, EMILIN3, ADAMTS10, PAN2, COL5A1, THBS1, OGFOD2, GLTPD2, WDR62, NYAP2, SULT1A1, ADGRD1, C5, RBM7, DNAJC10, PLGLB2, CELSR1, TGM2, LTBP4, TF, MYO5A, PNRC2, TXNDC11, KANK1, KIF26B, TM4SF1, NALCN, NRG1, SYNE4, CCBE1, COQ8A, C8G, PAQR8, MINDY4, NEURL2, PORCN, LMLN, AMT, UGT1A4, DAPK2, MGAT4A, GLIS1, RAB11FIP1, ABCA5, ARHGAP4, BCAT1, CYP1B1, DLL4, RBP5, TUBA8, ILDR2, SH3KBP1, SGSH, SDCCAG8, CDK11A, PTCH1, PTGS2, ZC2HC1A, VGLL3, DYNC1I2, FLOT1, SLC31A2, NPC1L1, ABCA1, DENND3, SCAF1, CRIM1, TP53INP1, FN1, FSTL4, NOL4, RNF208, ATF6B, NR3C2, LYPD6, PROS1, GPR161, RAB5A, E2F7, BFSP1, CPED1, GABBR1, MYO5B, RBP7, ABCB10, EHD1, USP39, NIPSNAP2, CAT, GGT5, MX2, TRAF7, CA12, SHISA2, RNF217, INPP5F, TRIM71, KDM4C, PAMR1, GHR, ACTG2, SAGE1, TMEM86A, PRRC1, MLXIPL, RNF215, H1-0, RIMBP3, GRTP1, ARHGAP11A, LIPC, TRPM2, GATA6, PRICKLE1, HOXA9, MID1, PPP1R15B, FERMT2, H2BC21, ABCG2, ZNF469, TUBA1A, LRRC10B, GPRC5A, TCEA3, PLXNC1, ARHGEF37, EIF4A2, ITIH1, CITED4, PDE8A, ACADS, THRB, RNF14, NEK8, PCDHB2, TBC1D1, STC2, PCDHB15, ALDH18A1, ZNF595, PCDHGA5, CHCHD4, CCK, USH1C, LRRN4CL, CALHM5, EPO, ICAM2, BOD1, FAM13C, TMEM51, KATNA1, SERPINB6, PTPRE, IFI16, SLC43A3, ERCC2, WNT6, SMIM3, CKMT1A, CAMK2N1, PLEKHO2, ACSM3, ZNF124, SERPINA3, HYAL1, KIAA1191, RASGRF2, TBC1D19, HAPLN3, WEE1, GPC1, CGREF1, ODC1, KREMEN1, TTLL1, ZNF684, GTSE1, LMO7, WNT5A, GIPC3, AP2A2, AGT, FLT1, GATM, KCNC4, IKZF2, HPRT1, ASGR2, OXCT2, UVRAG, CDK2AP2, P2RY2, CGN, F5, STING1, HCN4, STC1, DLC1, PRKAB1, RIMKLB, AMN1, ZNF184, SRGAP3, SLC22A17, NKD1, COL1A2, ZXDB, CHN2, F2, TP53I11, PMEPA1, ZBTB33, DLD, CAAP1, CBR4, TRIB2, HAPLN1, ALB, PLA2G4A, PPP1R16A, PTTG1IP, PHLDA2, SERPINA10, BTG1, HERC6, PROC, PAK4, CNR1, DOCK3, ADAMTS3, PNMA5, PITPNM1, TC2N, EFEMP1, MEF2A, FRAT2, WDR59, GNA12, SERPINB1, DUOX1, AKR7A3, SYT15, TMEM74B, DMRTA1, MAP2K6, FSTL1, YIPF5, AK9, INTS2, SMARCD2, ADAMTS12, ZNF185, PAK3, PCID2, TAPT1, SNX24, ZNF618, PMP22, MARS2, SLC5A9, FOSL1, TMEM176A, NR5A1, SKAP1, ZSWIM5, RNF144B, CYB561, CYTIP, ABCD1, LOC728392, PKP4, MREG, RELL2, HIVEP1, TUBGCP2, CES4A, PRR5L, CARD8, TERF1, ACSS1, RTKN, WDR44, GFPT2, IL1R1, CRYM, MTCH1, EPHX2, NTF3, VGF, RGS9, DDR2, SEMA3D, GPD2, SSUH2, PPP2R5D, ELMO3, GLI2, ZBTB24, IL17RB, ANO4, PRKCD, TBCCD1, VCAN, INHBA, FXYD2, SIRT7, MCMBP, TAGLN, SAMD4A, MGST2, RORA, ABLIM2, EPS8L1, AKR1C3, SGPP2, HOXA5, NXPE3, DIRAS3, POSTN, MSX1, SDR42E1, COL13A1, ARMC9, SGK1, MLLT11, PCDHB5, EFNA1, TRPA1, GCNT3, SLC5A12, HOXB8, CD177, SHOC2, PLA2G12B, TRIM58, CX3CL1, RFPL4B, MAPRE3, SMIM14, BGN, SPEG, HJURP, SIX1, CHKA, LRIG1, VANGL2, ABCA3, HUNK, SOX13, ANXA1, CAMSAP1, ITGB8, PABIR2, ABCC6, FTCD, CTBP2, PLXNB3, SERPIND1, CDH8, TCAF2, TASP1, GPR176, MAP4K4, ADAMTS5, ZNF837, TUFT1, DLX5, PLEKHG1, GNAZ, HHAT, CTSL, TARBP1, ZNF362, FGA, MCRIP2, RIMS1, EIF2AK3, EDN1, ARHGAP10, CDCA2, SEL1L3, ERCC6L, LEF1, ADAMTS13, COL4A4, GPR143, COG6, ZNF334, NT5DC2, RUNX3, MYO10, TOX2, OS9, CEMIP, TUBA3E, ESS2, GAS6, RHPN1, GPRIN3, PHYH, VEGFC, PLEKHA6, GP6, LPAR5, MT1M, PLLP, SYT11, CIDEC, TSPAN12, C2, SMS, HCAR3, ZNF71, PPP1CC, ITGB4, VCL, TAPBPL, CHCHD10, CHRD, FOLR1, ATG12, COL16A1, LIMK2, CDC6, ZCCHC24, FXN, SUDS3, ATP2B1, CLDN7, GOLT1A, ZBTB16, POLR3E, CHSY3, DPP4, ACTR1A, ARID5B, RHOF, TRPC4, EYA4, DUS1L, SERPINA1, SYT16, HOXA10, TMEM38B, PPP1R1A, XIRP1, MAGED2, PGAM4, PCDH10, CCDC3, PNMA8A, APCDD1L, TRUB1, PALM, IGFBP5, TENT5B, ECM1, MAP7D3, SSPN, SLC1A3, SLC19A2, HSD11B2, GDPD3, TRHDE, FOXP4, AFAP1, RAC2, FOXR2, LAT2, HORMAD1, XRCC1, TRIM43, FBN1, MAF, CHDH, RIPK4, SLC2A12, ADAM9, TENM2, YIPF4, HOXA2, MYH9, IPPK, L3MBTL4, CLDN15, MAP3K7CL, G3BP1, CREBL2, ALDH1A3, DCAF15, POF1B, ANXA8, ESPN, BTN2A1, ARNT2, GFOD1, COL11A1, DAAM2, FAM78A, DENND2A, HSF4, LIMS1, PLPP4, LRRC57, CYBRD1, NDEL1, IL16, ABHD16B, CLDN10, MAP3K14, ARHGEF39, SLC35F2, HOXB13, OAS1, POPDC3, ZNF599, SHMT1, PLIN5, ZKSCAN3, AASS, MYOD1, PHF19, INSR, WNT10A, CHST10, TMSB10, USH2A, HDAC10, RTN4RL1, CORO1C, EGLN1, EDN2, CACNA1H, EMP1, CCNO, FGB, RRM2, BEST3, OGA, CYB5R4, MPRIP, COL8A1, EXOSC3, FOXC2, UNC80, PYGB, EFHD1, CAVIN3, TMEM47, FAM184A, MYEOV, CYP3A5, ALPK1, SLITRK5, SGPL1, LRRC3, CHST13, TGFB1I1, THBS3, RAPGEF4, CNST, P4HA3, TPPP, GABRA2, TAF6, HMGN5, MAGEA1, IL17RA, MROH6, GPBAR1, CCSER2, TUBB, MFAP4, CAMSAP3, NOTCH3, MPZL3, CDH17, E2F5, MBOAT7, ATRNL1, SORBS1, TAF7, FOXQ1, PABPC4L, NANOS1, KCNC1, ULBP1, DCN, TNK1, IL17RD, FOXL2, FEZ1, CIAO2A, ANKRD33, GRIP1, TOB1, EVC2, TUBB2B, SLC16A4, GLB1L3, DGKD, APOBEC3C, DLX3, NRGN, G6PD, KRT34, CYP2J2, CDC42EP2, FAM53B, CALU, MAL2, RIPOR2, CYP19A1, PGBD5, TMCO6, AMIGO1, SLCO3A1, TSLIG3A, TES, NTSR1, KHDC1, CDH18, BPGM, HPX, BCL7A, GRAMD4, LOXL2, IL11, ASAP2, ST3GAL5, GREM1, BOK, BCR, CLMN, NME6, MPP4, TRIM5, SHCBP1, IL6R, ADRA1D, KCTD9, ALDOB, TLR4, IFI30, ACY1, SNX18, RPRD1A, ATP1A1, TRMT61B, CDH23, TBK1, ULBP2, RND3, PDGFRB, SLC30A8, ENOX2, HS6ST2, ADAM12, TRIOBP, NR6A1, CSMD1, TBXA2R, CREB3L3, ZNF117, MGMT, TINAGL1, CCNB3, C1QL4, TUBB6, QPRT, USP3, APOC1, HMGCS2, KDELR1, SLC25A12, CLCN2, MSLN, TMEM214, FHL2, CEBPA, KCNS2, TECPR1, SGK2, PLSCR3, PRODH, UNC13D, PFDN1, FMO5, TRIM68, COL6A1, HIF1AN, FIGNL2, PIP5K1C, PPP1R15A, SYNPO2L, PDE9A, WNT7B, PRLR, KCNH1, CEP120, ENPP2, RCN3, GDF6, CT55, MAP7, TMEM176B, RAB3IP, RPS6KA4, TOP1MT, C2CD4A, COX6B2, NEO1, DLX1, PARVG, NXF2, TMEM209, ADAP1, C2CD4B, GABPB1, SEMA5A, SLC38A3, FBXL2, TRIM31, SC5D, TM7SF2, HOXA4, PSD4, CCNL2, TRIM65, MYLK3, TSPAN31, RANBP9, COL9A1, ACOXL, BMPER, SERPINA5, SLC27A3, BMPR1A, FBN2, ADGRF4, SPARC, CAPZA2, GNA11, PDLIM2, CLSTN3, FOXA3, L1CAM, RGS20, SLC25A44, ZBTB7B, PODN, FRMD6, UCP2, BAIAP2L2, MYOF, SPC25, FZD6, DOK1, CIART, PRRX1, CYTL1, NLN, ACTR3, STIMATE, CCNA2, EDIL3, RGS17, CXCL16, GPX2, MAB21L2, MEGF6, CHST14, YPEL2, CCDC149, GLDC, HJV, RASGRP3, TMED6, ASB1, EHD2, MAMDC2, LRRN3, HLF, HGD, HRH1, FANCE, SARM1, PDP1, LMX1B, LTF, ZBTB46, CCND3, UNKL, KPNA7, TTLL12, KIF18A, IRF2BP2, DNAJC22, FRMD4A, PTGR2, RPA1, LAYN, F2R, EHD3, NR1I3, FBXO36, APOE, SIGLEC6, JUP, ANO9, ERBB4, TSNAX, MYOZ2, CDH13, CUEDC1, PLA2G12A, ARAP2, PCDHGB3, DAB2, RHOU, OSTM1, MBD6, ARHGAP31, RCL1, CLIP3, SERPINB7, SLC25A10

Column: mmc4.xlsx-Sheet1-Unnamed_54
Caption: Supplementary Table S4
Genes (410): CYP4F22, CAMKK2, EPHX4, MAT1A, DPYSL3, CELA3A, CPTP, RASSF9, HAO1, M1AP, KLHL21, UGT1A6, ANGPTL3, FAR2, ITGA1, HAUS5, ANK1, APCS, GLTP, UGT2B10, UGT2B15, VANGL2, IL17RB, AMPH, MAGEH1, SUPT5H, AKR1C2, EHMT2, NCAPG2, CDO1, CRYZ, KIAA1549, PLA2G12B, MATN2, MIER1, ELL2, STXBP3, PCDH1, NUDT7, EVI5, SPCS3, HKDC1, IFIT5, BRINP2, SCP2, SLFN11, POF1B, CLDN19, MAP10, SYBU, CXCL1, FTCD, TTC22, LRRC31, GARRE1, APOC3, YIPF1, TSPAN5, WDR72, TMEM167B, SLFN13, LPCAT1, DTX4, SCMH1, EPS8, PEPD, TM4SF19, OSGIN2, POLR1G, RAB42, ROR1, CCNB3, COL4A4, ZNF385B, LNX1, LOC728392, NAPG, N4BP3, ADCY4, SLC16A13, CLCC1, FFAR4, TBX15, TRIM47, FAXC, SATB1, IQGAP3, PLG, CCDC125, MMEL1, KCNK1, IGFBP1, UGT3A1, SCIN, ICA1L, CRYBG2, NOXO1, SYMPK, FBXL7, KCNK13, ZNF473, BTBD16, HPGD, MTMR9, ZBTB45, RAB31, RWDD3, SLC35D1, ENTPD2, NOVA1, SH3GL2, HSF2, ACSL5, CADPS, ERAP1, AUTS2, RASL10B, RBP4, KYNU, NAGS, SLC17A2, FMO4, ARHGAP10, HOXB6, CCDC69, WASHC2A, SECTM1, NHSL3, PLPP3, POPDC3, CYBRD1, RNF19B, GJB2, TTI2, TFAM, TMTC4, BTN3A1, IKBKB, JSRP1, PLSCR4, PPP2R2A, VSTM2L, GPAM, TUB, CTDSP2, MOGAT3, P4HB, UBE2D1, GABBR1, LRRC40, CYP4F11, ODF2L, REG1A, PRXL2B, CENPH, CIDEC, AGTR1, CGAS, ITGA2, CREB3L3, IL22RA1, GTF2E2, REPS1, TCAIM, TACSTD2, CYP2C18, PRAP1, NADSYN1, ZBTB9, PNMA2, ABCB4, LHX2, FADS1, ATP6V0D2, DLG3, SKIC2, PSD3, INPP5D, IL1RAP, IL7, FAM131C, CXCL8, CMPK1, FUT8, REG3A, CTDSP1, STXBP6, ADD2, PREP, GNA13, PIGL, FZD8, ARHGAP24, C2, CHPT1, NFKBIZ, SP100, TCF7, AKR1C1, XPO7, FOXA1, SLC67A1, PTX3, KCNB2, LRRC8B, MGST1, AADAC, PRKX, FGF14, PDE4D, FILIP1, WARS2, BTN3A3, LEAP2, RAB11B, AIF1L, LDLRAD3, DCHS1, PIGK, LIN28A, CD36, CEP41, CCN5, ELAPOR2, MAGEB2, PI3, TYW3, CFI, CARD6, TNFRSF14, IL1RN, CES2, BSDC1, MMP19, FIZ1, LRFN4, BIRC3, NRTN, LIPA, RGL3, NRG2, BLNK, PARP9, SLC11A1, ACTL6B, TMEM184A, KYAT3, KPNA7, AGMO, FBXO46, A2M, SNAP25, SMARCA1, DR1, S100PBP, CXCL2, BMAL1, HCAR3, KIAA1549L, TMED5, MCF2L, BTN3A2, ZNF644, SART1, LIPE, JAML, ABCF1, ACADM, OAS3, CLGN, HDGFL3, SNX7, SNCAIP, RAVER2, CHRNA5, GNG5, TFAP2E, GAD2, CBLN2, TSPYL2, MOV10, MEGF8, TXLNA, GRAMD1C, IL20RA, HPD, CTF1, CNOT7, KRT20, ECE1, DMD, SPTSSB, RFPL4B, PLK2, HAL, NLGN2, APLP1, BBS2, JAM3, ANPEP, F11R, SMAGP, GCKR, C8B, ADPRHL1, STAT6, CERS2, MTCL3, DTD1, UGT2B11, ZNF574, MAGED4B, LUM, CCAR2, JPH2, TCEAL3, IFIT1, CUL7, IFNLR1, CFB, SAYSD1, FANCI, SNX10, EDNRB, POU2AF3, UGT1A10, GPT2, GEMIN4, APOL6, ZCCHC9, TRIM28, CFH, LDHD, PRRG4, ASGR1, APOC2, PNKP, GCC1, TMT1B, RBKS, PLA2G1B, PWWP2B, NEIL2, PAPSS2, CPT1B, HMOX1, YWHAE, ALB, HOXA4, PALM3, ATP11C, KCTD16, MAP4K4, NEK2, ITGA6, TLR2, DIPK1A, DUOXA1, DRAM2, ADGRL2, GK, GNG11, CAPZA1, SYT1, GRIN2D, MTF2, CTSD, MED25, FBN2, NR1I2, TMEM150A, CLASRP, PDE1B, LYVE1, PARP8, PROB1, SLC30A10, SLC26A7, GASK1B, ZFP36, BEGAIN, NTS, ITIH4, VAT1L, CAMKK1, UGT2B4, AARS2, FMO1, GUCA1A, PCDHB3, KHDRBS3, DOK4, THSD7A, VEZT, GRAMD1A, UGT2A3, APBB1IP, EXOC3L4, TCEAL1, ABAT, AHR, RTL1, FRS3, CPB2, GPR155, FOXC1, EREG, EMC1, SLC25A42, CACNA2D1

Column: mmc3.xlsx-Sheet1-Table_S3_SNV_calling_from_WES_data
Caption: Supplementary Table S3
Genes (418): ARHGAP15, OR2B11, NLGN3, COL21A1, ARHGEF12, LARS2, PPEF1, ZIM2, SEMA5B, PEX6, MED1, BMP5, CUZD1, BLMH, SVIL, STAB2, RHBDF1, SEPSECS, PARP1, ACTG2, DBX2, PKHD1L1, SLK, ANKRA2, EEA1, USP6NL, HS3ST4, KHSRP, MUC16, LCN2, OXGR1, HAS2, RGL3, PRKD2, RICTOR, IPO8, KRTAP12-1, CD2AP, RNF213, DOCK10, SLITRK3, FUT8, EXOC2, RAB38, SMAD1, COL9A1, SLC5A12, OTOGL, C10orf67, ZFP37, CACNG3, DDX52, GRM6, SETDB1, IL5RA, TMEM230, THNSL2, GMIP, CNTNAP5, ZNF101, TSC2, CFHR5, EPG5, YARS1, GPRC5D, FCRL4, KNTC1, INCENP, SPDEF, ADAM23, TIMP2, RGMA, SPTBN5, PPP1R12A, COPS5, ADGRB1, ZNF423, HOXD3, NOL4, EFR3B, ZBED2, SYT7, WDR87, PALLD, ZNF223, GRIA1, CDH3, UBALD1, CLN3, MS4A1, AGO2, RTF2, INPP5A, CEMIP2, M1AP, KCP, CACNA1B, TLR4, AKR1E2, KMT2B, WASHC4, MCMDC2, IWS1, TRIM22, HIGD2B, OR2G3, SIDT1, TOM1L1, TRIM32, ACSS3, AFAP1, SLC22A4, CELF2, LIG1, PTPRE, OTUD4, REXO2, NPHP3, CPNE6, DNAH5, PCDHA9, EPCAM, KMT2D, NFS1, POU2F2, PPP5C, FANCD2, ITGA2B, HEATR1, DNHD1, HLA-DRA, EPRS1, DYNC2H1, MROH2B, SPATA6L, HMGA2, HS3ST3A1, KCNK9, CPSF2, SMC3, ARVCF, DCDC2, SEMA6D, TTBK1, OR2T3, CLASP1, CYP20A1, TLX2, TYW1B, IL26, KCNQ1, SORCS3, TRRAP, SIL1, HOXC5, IL36R, C1QL4, KRT73, SERINC1, TBC1D20, OR10H2, CHST7, NPAS4, GALNT14, ABI3BP, SERINC5, COPS2, SUSD2, TPRA1, CTTN, SLC6A1, TULP1, CNTNAP2, CYTH1, MYH7, CCDC80, NBEAL1, KNDC1, EFHB, MAGEB3, CFAP221, OPN4, CDS1, SS18L1, SERTAD4, OR8K5, PP2D1, SHQ1, PRKG1, EVC2, ASB12, ELP1, EBAG9, LCT, TANC2, MYOF, CFAP100, FAM184B, KDM7A, MUC19, NDUFS1, ATG9B, MBD5, ZMAT4, TAS2R16, STRADA, SNX3, MACROH2A2, SBF1, TDRD7, ABCC5, NRXN2, HHLA1, PARD3, RIMS1, SOHLH2, ZDHHC14, MAP7, CLASRP, KCNH2, CTXN2, ANXA11, USF3, KIF5A, DNAH8, PCDHGA7, NCAPH, ZAP70, ANO3, ADGRL3, GPR151, ALDH1A1, MYH11, PCDHGC3, MAGEE1, XKR4, CCDC6, ANKRD34C, FAM178B, EPHA3, SRRM3, VSTM4, OSBPL6, HHATL, ARMCX3, SNX30, APOB, GZMH, OVCH1, SYT15, HAVCR1, SGTB, GALR2, NUP107, LARP6, ADAMTS19, AOC3, ADAM22, CA12, ZFHX3, UNC13B, RPGRIP1L, TTN, PCDHGA12, GNLY, CACNB2, EYS, FYB2, NLRC3, ABCA12, AEBP1, EDC4, FFAR1, COBL, PXDC1, UTP14C, TM6SF2, CARMIL3, FBLN2, HABP2, SUFU, ATP13A5, KLC3, SCGB1C1, RNASE1, ANKRD62, SPATA13, UQCRC1, ERN2, KCNH6, SELENOM, SLC36A1, VCAN, DNAH12, FRMPD3, SCN10A, NRG4, KRT9, CPB1, OPRL1, MYO3B, TINAG, C18orf63, FLNB, POGLUT1, RAB22A, ZCWPW1, ZAN, PCLO, CASS4, TEC, ZC3H18, EFCAB5, ZC3HC1, RAB3B, MIA2, MECOM, ITGB6, SLC22A2, MTA3, ZNF648, KCNH4, PCDHA10, PIGR, DENND1B, PRR32, SLAMF7, ANXA1, SIK3, OR51Q1, SEMA3D, MYO10, COL19A1, FBXL20, UBN1, COL5A3, ZNF74, NXPE2, ESX1, CSNK1A1L, YME1L1, SEC11C, LOXHD1, PTPRO, CYP19A1, SLC12A5, PLAG1, COL11A1, ACSL1, ZFP28, RANBP10, NIPAL3, BCL10, TMEM255B, SPMIP11, TFF2, LIPH, HSPH1, SLC41A2, SPMIP5, DHX16, DOCK3, GNAS, ROCK2, APAF1, BCL7C, PTPRK, ACTMAP, DAZL, SPHKAP, POFUT2, FECH, PCDH15, LEMD3, ITCH, DNAH7, PTGS1, RGS9, ATXN7, FBXO30, SCN3B, PAK4, MCC, POLL, UNC5C, ZFR2, DRD5, SORBS1, LSP1, EIF2AK4, ARMC9, RYR3, ZC3H7B, RSRC2, SVEP1, CHL1, MMS22L, PLCH1, CD3D, CPLANE1, CUBN, OR56A1, CLNK, VWA5A, MBNL2, ATG2B, ADAM28, OBSCN, GALNTL5, SLC38A2, GABRB3, CCNA1, KDR, HTR6, TTC7B, KRT3, ASIC2, SPTBN4
